Paper: PMC7682017
Source: Rummagene, which extracts columns of genes from supplementary tables. Genes are given as human symbols even where the study used another organism, and not in the table's order.

Column: 13567_2020_Article_863.nxml--Gene
Caption: 3 software (Whitehead Institute, Cambridge, MA, USA) and synthesized by Genomed (Warsaw, Poland) (Table **1**)  Genes and primers used in the studyACTBReverseGAPDHZO-1GLP2HSP70TFF2TLR4JAM2
Genes (8): ACTB, TFF2, GAPDH, TLR4, TJP1, HSPA1A, GCG, JAM2
